Gene lists read by software from the paper's tables and supplementary files (Rummagene). Names were converted to human gene symbols, whatever the organism studied; row order is not kept.

Genes (8): ACSL4, ALOX15, GPX4, PTGER1, PTGER3, PTGER4, SAT1, SLC7A11
Column: MCO2-5-e452-s001.docx-0-Table_1_The_primer_sequences_of_qRT-PCR
Caption: Kit (Takara). The primer sequences were obtained from Sangon Biotech and presented in Table **S1**  Supporting Information  Click here for additional data file

Paper: PMC10771813
